Source: Rummagene, which extracts columns of genes from supplementary tables. Genes are given as human symbols even where the study used another organism, and not in the table's order.

Genes (8): ADRB2, TMED10, CDH1, RAB3IP, KDELR3, EPHA10, TOP2A, MYO6
Column: or-40-06-3171.nxml--Node_1
Caption: key genes for protein interaction, which had higher expression levels in PCa tissues (P<0.05; **Table VII**)  Top 10 genes with combined scores in the protein-protein interaction network of potential target genes of microRNA-224-5p in prostate adenocarcinomaRRM2CDH1ADAM10KDELR2TMED10KIAA0101YWHAETPX2ARF6

Genes (9): RRM2, ADAM10, TMED10, PCLAF, KDELR2, ARF6, TPX2, CDH1, YWHAE
Column: or-40-06-3171.nxml--Node_2

Paper: PMC6196605
